Paper: PMC8261504 (part 122 of 183)
Source: Rummagene, which extracts columns of genes from supplementary tables. Genes are given as human symbols even where the study used another organism, and not in the table's order.

Column: ADVS-8-2101458-s006.xlsx-S_Table_8_1_TCGA-Unnamed_113
Caption: Supporting Table 8.1  Click here for additional data file
Genes (1015): AAK1, ABCA1, ABCA6, ABCE1, ABHD12, ACAA2, ACACB, ACAP1, ACKR1, ACLY, ACOT7, ACOX1, ACSL1, ACTB, ADA, ADAM12, ADAMTS1, ADCY6, ADCY8, ADIPOR2, ADK, ADM, AFG2B, AIF1L, AKR1A1, AKT1S1, ALCAM, ALK, ANAPC13, ANK3, ANKFY1, ANKLE2, ANKRD18A, ANKRD37, ANKS1A, ANKS6, ANKZF1, ANTXR2, ANXA7, AP1G1, AP5S1, APIP, APOA4, APP, AREG, ARF6, ARHGAP15, ARHGAP19, ARHGAP21, ARHGAP4, ARHGDIB, ARL2, ARMC10, ARMH4, ARPC1A, ARPC1B, ARPC2, ARRB1, ARRDC1, ART3, ASB5, ASCL2, ASNS, ASPHD2, ASPM, ASPSCR1, ATAD2, ATF2, ATF3, ATF5, ATP1A1, ATP1B1, ATP5MF, ATP5PD, ATP6V0D2, B3GALT6, B4GALT6, BAAT, BAD, BAG5, BCAM, BCAT1, BCL6, BCLAF1, BCOR, BDH2, BET1L, BGN, BIN3, BIRC3, BMS1, BRD1, BRIX1, BRWD1, BSPRY, BTG1, BTG2, BTN2A2, BUB1B, BUD13, BUD23, BZW1, C1GALT1C1, C1QTNF5, C20orf141, CA12, CA2, CA4, CADM1, CALCRL, CALM1, CALML5, CALU, CAMSAP1, CAP2, CAPG, CAPN6, CAPN9, CASK, CASP3, CASP8, CAST, CBX6, CCAR1, CCDC71L, CCDC9B, CCL2, CCL26, CCNA1, CCNA2, CCNB2, CCND1, CCND3, CCNG1, CCNG2, CCPG1, CCR2, CCR5, CD36, CD37, CD44, CD58, CD69, CD79B, CDA, CDC42EP1, CDC42EP3, CDC42SE2, CDC45, CDCP1, CDK2, CDK4, CDKN3, CDT1, CEBPB, CENPF, CEP104, CEP43, CEP55, CES2, CES4A, CFB, CHAD, CHD7, CHI3L1, CHRAC1, CHRNB1, CIT, CKMT2, CLCA4, CLCN3, CLDN1, CLDN11, CLEC11A, CLEC14A, CLIC4, CLIP4, CLOCK, CLTA, CNKSR3, COG4, COL1A1, COL3A1, COL6A3, COLEC12, COPE, COPS3, COPS8, COQ9, CORO1C, CORO2A, COX17, COX5B, CP, CPNE4, CPPED1, CPSF3, CPSF4, CPSF7, CPVL, CRABP1, CRABP2, CREB3, CREBL2, CRK, CRTAM, CRYBA4, CRYM, CSAG2, CSE1L, CSF2RA, CSNK1A1, CTDP1, CTNNA1, CTNND2, CTTNBP2, CTTNBP2NL, CUEDC2, CUL1, CUTA, CXCL12, CXCL14, CXCL6, CXCL8, CYP1A1, CYP1A2, CYP26A1, CYP39A1, CYRIA, CYS1, CYSTM1, DAB2IP, DACT3, DAZAP1, DCK, DCP1A, DCT, DCTN2, DDB2, DDX50, DEAF1, DENND2D, DEPDC1, DEPDC5, DEPDC7, DHX15, DHX36, DHX8, DIAPH3, DKC1, DLAT, DLGAP5, DMAC2, DMBX1, DMWD, DNA2, DNAI7, DNAJB1, DPYSL3, DPYSL4, DROSHA, DTL, DUOXA2, DUSP14, DYNC1H1, E2F8, ECE1, ECHS1, EDIL3, EDN1, EEF1A2, EEF1E1, EFNA1, EGFL8, EIF3H, EIF4EBP1, EIF5, ELMO3, ELOB, ELOVL6, EMB, ENPP2, EPOP, EPOR, EPRS1, ERBB3, EREG, ETS2, EVA1A, EXO1, EXOC2, EXOSC5, EXTL1, F2, FADS2, FAM162A, FAM234A, FASN, FBP2, FBXW9, FDFT1, FERMT1, FGF13, FGF18, FGF8, FGFR2, FKBP3, FNDC3A, FNTB, FOSL2, FOXD2, FRMD4B, FRZB, FUT8, FYN, FZD5, FZR1, GAB2, GABBR2, GABRR1, GADD45A, GADD45B, GADD45G, GALK1, GALNT7, GAS6, GBA2, GBP1, GCA, GCH1, GFPT1, GGPS1, GIMAP5, GJA1, GJB2, GK, GLIPR1, GLUL, GMNN, GMPR, GNB4, GNG11, GNG13, GOSR2, GPC1, GPR4, GPRC5C, GPS2, GPX2, GRB2, GRHL3, GRIA2, GRIN2B, GRK2, GSN, GSTM1, GTF2E1, H2AX, H2BC5, H3C2, H3C6, H4C4, HACD4, HACL2, HAUS1, HCAR3, HECTD4, HELZ, HERC5, HES1, HHLA1, HIC1, HJURP, HLA-DMA, HLA-DMB, HLA-DQA1, HLA-DRB1, HLA-DRB4, HLA-E, HMGA2, HMGB3, HMGCL, HMGN5, HNRNPA3, HOXA10, HOXA9, HP1BP3, HRAS, HSF2, HSPA1A, HSPA4, HSPA4L, HSPA9, HSPD1, HSPE1, HSPG2, HSPH1, HTR1A, HTR2B, IAPP, ID2, IDH2, IDH3A, IDH3B, IDI1, IDS, IER5, IFI27, IFI30, IFIT1, IFITM3, IFNA17, IFNA4, IFT20, IGFBP7, IGHMBP2, IKZF1, IL18, IL18RAP, IL1A, IL33R, IL4R, IMPDH2, IPO13, IPO4, IQCK, IQSEC1, IRF4, ITGA9, ITPR1, JMJD1C, JUNB, JUND, KANK1, KANK2, KATNB1, KCNAB3, KCNC1, KCNC4, KCNH3, KCNJ4, KCNQ2, KCNS2, KCTD15, KDM1B, KDM5A, KHSRP, KIF11, KIF14, KIF23, KIF5C, KIR2DS3, KL, KLC1, KLK11, KLK5, KMT2C, KMT5B, KNG1, KPNA2, KPNA3, KREMEN1, KRT12, KRT18, KRT4, KRT6B, LACTB, LAMA3, LAMA4, LAMB2, LAP3, LAPTM4B, LAPTM5, LARGE1, LCN2, LEP, LGALS3BP, LGALS9B, LGI1, LHB, LIG1, LIN52, LIN9, LIPC, LLGL2, LMAN2, LMNB1, LMTK3, LONP1, LOX, LRP8, LRRC19, LRRC49, LRRN3, LSM3, LTBR, LUZP1, LY6D, LYL1, LYN, LYPD1, LZTFL1, MACO1, MAD2L1, MAFF, MAFG, MAFK, MAGEE1, MAMDC2, MAN2A2, MAOA, MAP3K1, MAP6, MAPK13, MAPK8, MAPKAP1, MAPKAPK2, MAT2B, MATN1, MATN2, MAVS, MBTD1, MCCC2, MCM3, MCM5, MCUR1, MDK, MDM2, ME3, MECR, MED14, METTL5, MFAP1, MFSD6, MGST2, MICAL1, MIER3, MIOS, MIS18BP1, MLLT3, MMP1, MMP13, MMP8, MN1, MPHOSPH9, MRNIP, MRPL49, MRPS31, MSH6, MSL1, MSX2, MT1F, MTHFD2, MTHFD2L, MTIF2, MX1, MYB, MYBL1, MYD88, MYO10, MYO15B, MYOM1, NADSYN1, NCAPG2, NCK1, NCK2, NCOR1, NDN, NDNF, NDRG4, NDUFA8, NDUFS4, NELFA, NEMP1, NETO2, NF2, NFIL3, NFKBIA, NFKBIE, NISCH, NLRP3, NME1, NOL4, NOL8, NOP10, NOS3, NPBWR2, NPR2, NRBF2, NREP, NRL, NRP1, NRP2, NSD2, NSUN2, NT5DC2, NTAN1, NTN5, NUCKS1, NUTF2, OAZ3, OGT, OIP5, OMG, OPRK1, OPRL1, OR10H1, OR2T10, OR2T12, OR4K5, OR4L1, OR51E2, OR5A1, ORC5, OVOL1, OXR1, OXSR1, P2RY2, PALM2AKAP2, PAMR1, PAPPA2, PAX8, PBRM1, PBX1, PCDH7, PCDHA3, PCGF5, PCMT1, PDCD10, PDCD5, PDE1C, PDE4B, PDGFRA, PDGFRB, PDIA5, PDK4, PDP1, PEBP1, PELI1, PFN2, PGK1, PGLYRP1, PGM3, PHF19, PHLDA1, PHLDA2, PHOSPHO2, PHTF2, PIAS3, PIEZO2, PIK3CD, PIK3CG, PIK3R3, PIMREG, PIP5K1A, PITPNC1, PITPNM3, PKD2L2, PLAAT2, PLAU, PLCE1, PLEKHM3, PLK2, PLSCR1, PLVAP, PMEPA1, PMP22, PMS1, PNISR, PNO1, POLI, POLQ, POLR1B, POLR1C, POLR1D, POLR1F, POLR1H, POLR2D, PPFIBP1, PPIL2, PPM1D, PPP1R13B, PPP1R14A, PPP1R16A, PPP2R5C, PRDM4, PRELID3B, PREP, PRF1, PRIM1, PROK2, PRP4K, PRPS1, PRSS12, PRUNE2, PSEN1, PSMA1, PSMA2, PSMA7, PSMB3, PSMC1, PSMC3, PSMC6, PSMD11, PSMD13, PSMD3, PSMD7, PSME4, PSTPIP1, PTGER3, PTGFR, PTGIS, PTGS2, PTHLH, PTPN1, PTPN22, PUF60, PUM3, PUS7L, PXDC1, QKI, QPRT, QRFP, RAC3, RAD1, RAD51, RAD51AP1, RAF1, RAI14, RANGAP1, RANGRF, RAP1A, RAP2B, RARRES2, RASGRF1, RBL2, RBM24, RBM38, RBM4B, RBPJL, RBPMS, RBSN, RCC1L, RCN2, REEP3, RELN, RFC4, RGL2, RGS11, RGS18, RGS4, RHOC, RIMS3, RNASE1, RNASE3, RNASEH2A, RNASEH2B, RNF130, RNF182, RNGTT, RPA2, RPAP3, RPL10, RPL28, RPL36A, RPL9, RPLP1, RPS16, RPS2, RPS23, RPS24, RPS27L, RPS4X, RRAD, RRAGD, RRM1, RRP1, RRP1B, RSL1D1, RTN1, RUNX1, RXRA, RXRG, S100A10, S100A3, S100A4, SAMSN1, SAT1, SATB1, SAXO6, SCCPDH, SCG3, SCG5, SCN1B, SCN7A, SCNN1A, SCP2, SDHA, SEC14L5, SEC23A, SEC61G, SEC62, SELE, SELENBP1, SERINC3, SERPINB6, SERPINB7, SERPINH1, SETD6, SFTPB, SGO2, SH3BGRL, SH3PXD2B, SHE, SIDT2, SIRT3, SIX3, SKIL, SKP1, SLC11A2, SLC15A2, SLC15A3, SLC16A2, SLC25A12, SLC25A3, SLC25A31, SLC28A2, SLC2A14, SLC2A2, SLC2A3, SLC30A1, SLC31A2, SLC35B1, SLC35G2, SLC39A6, SLC39A7, SLC39A9, SLC3A2, SLC4A4, SLC6A15, SLC9A5, SLC9D1, SLCO1C1, SLITRK6, SMAD3, SMCHD1, SMG7, SMG8, SMTN, SNAI1, SNRNP70, SOCS2, SON, SORBS1, SORBS2, SORCS3, SOX11, SOX13, SOX3, SOX4, SOX9, SP4, SP6, SPCS3, SPIN4, SPRR1A, SPSB2, SPTLC2, SQLE, SRGAP2, SRP9, SRRM1, SRSF2, SRSF7, SRSF8, SSBP3, STAT1, STAT3, STC2, STIM1, STIM2, STX5, SULT1C2, SUPT16H, SUSD2, SVIP, SYCP2, TAF9, TAGAP, TALDO1, TBL3, TCAF1, TESK1, TFCP2L1, TGFB2, TGFB3, TIA1, TICRR, TIMM8A, TJP1, TLCD4, TLE2, TLR2, TLR4, TLX2, TM4SF4, TM6SF1, TMEM127, TMEM135, TMEM141, TMEM154, TMEM200A, TMEM222, TMEM234, TMEM37, TMEM40, TMEM43, TMEM45A, TMEM74, TMPO, TMSB10, TMT1A, TMTC4, TNFAIP2, TNFAIP3, TNFSF10, TNP2, TNS4, TP53TG3, TPD52L1, TPP1, TPR, TRAPPC5, TRIB2, TRIM2, TRIM5, TRIP10, TRPS1, TSN, TSPOAP1, TSPYL5, TTC9, TTR, TUBB, TUBB2A, TUBB2B, TUBG1, TUBGCP2, TXN, TXNIP, TYMP, UBC, UBE2L6, UBE2R2, UBE2S, UCN, UGT1A7, UGT1A9, UIMC1, UNC5CL, UQCR11, USP2, USP48, UTP6, VASP, VCAM1, VDR, VEGFA, VEGFC, VHL, VOPP1, VPS37D, VPS41, VPS50, VPS54, VPS8, VWA3A, WASL, WDR41, WHR1, WNT5A, WRNIP1, WWP1, XKR9, YPEL3, YPEL5, ZBBX, ZBTB1, ZC3H12C, ZC3HAV1, ZDHHC17, ZDHHC6, ZFAND1, ZFHX3, ZFP2, ZFPM1, ZFR, ZMYM2, ZMYM6, ZNF148, ZNF184, ZNF239, ZNF280D, ZNF343, ZNF367, ZNF500, ZNF503, ZNF600, ZNF83, ZNF91, ZNRF2, ZNRF3, ZWINT, ZYX, ZZZ3

Column: ADVS-8-2101458-s006.xlsx-S_Table_8_1_TCGA-Unnamed_114
Caption: Supporting Table 8.1  Click here for additional data file
Genes (1000): AADAT, ABAT, ABCA8, ABCC4, ABHD16B, ACACB, ACAP1, ACAT2, ACE, ACIN1, ACSF3, ACSL3, ACTG2, ACTR3, ACYP1, ADAMDEC1, ADAMTS5, ADAMTSL3, ADAMTSL4, ADCY2, ADGRE3, ADGRG1, ADH6, ADORA2B, ADRA2A, ADSS1, AGPAT4, AGRN, AK7, AKAP12, ALDH1A3, ALDH1L2, ALDOA, ALG10, ALS2CL, AMBRA1, AMPH, ANAPC2, ANK1, ANKRD10, ANP32E, ANTXR2, ANXA1, ANXA4, AP1B1, AP2B1, APC, APP, AQP1, ARCN1, ARHGAP18, ARHGAP9, ARHGEF2, ARID4A, ARL8B, ARMCX2, ARMCX3, ARPC1B, ARRB2, ASB6, ATF3, ATG5, ATP11A, ATP2B1, ATP5ME, ATP5MF, ATP6V0A1, ATP6V0C, ATP6V0E2, ATP6V1C2, AUTS2, B4GALT5, BAD, BAIAP2, BAIAP3, BCL10, BCL2A1, BCL2L11, BEND7, BFAR, BGN, BICC1, BMI1, BMPR2, BRCA1, BRD9, BTF3, BTG1, BTG2, BUB1B, C1QA, C1QL1, CA12, CABYR, CACNA2D1, CADM2, CALCOCO1, CALM1, CALM2, CALR, CALU, CAPZB, CASP10, CASP2, CASP3, CASP8AP2, CASP9, CASZ1, CBLN2, CBX3, CCL2, CCL5, CCN5, CCNA2, CCND1, CCNF, CCNG1, CCNH, CCNI, CCNL2, CCR10, CCRL2, CCSER2, CCT5, CD274, CD276, CD3D, CD44, CD5, CDC14A, CDC14B, CDC20B, CDC25A, CDC40, CDC50B, CDC6, CDCA3, CDCA7L, CDH1, CDH23, CDH5, CDK1, CDKN1A, CDKN1C, CDKN2B, CDKN2C, CDO1, CEACAM8, CEBPA, CEND1, CENPE, CERS6, CFLAR, CGA, CGRRF1, CH25H, CHAF1A, CHCHD5, CHD2, CHD4, CHN1, CHST11, CHST2, CIPC, CISD1, CISH, CIT, CITED2, CLDN7, CLEC10A, CLEC11A, CLIC1, CLK2, CMTM3, CNIH1, CNTN2, CNTROB, COL17A1, COL18A1, COL21A1, COL3A1, COL5A1, COMT, COPB2, CORT, COX6A1, COX6B1, COX7C, CPB2, CPD, CPEB3, CPEB4, CPT2, CPXM1, CRBN, CRH, CSE1L, CSF1, CSF3R, CSRNP2, CSTB, CTBS, CTNNA2, CTPS1, CTSB, CTSF, CTSK, CTSO, CTSV, CTSZ, CUL3, CXCL6, CXCR1, CXCR3, CYBB, CYP1B1, CYP51A1, CYSRT1, DAP, DBN1, DCAF15, DCT, DCUN1D4, DDR2, DDX18, DDX20, DDX21, DDX41, DECR1, DEPDC1, DET1, DHX9, DIXDC1, DLGAP5, DMAP1, DNAAF4, DNAH9, DNAJB1, DNAJB2, DNM1, DNPH1, DOCK2, DOHH, DOK4, DPYD, DSP, DSTN, DTD1, DTL, DTX3, DUSP19, E2F8, EBI3, EEF1A2, EIF4EBP2, EIF4G1, ELAC1, ELANE, ELAVL2, ELF5, EMC7, EML4, EMP1, ENAH, EP300, EPCAM, EPGN, EPS8, EPS8L2, ERBB3, EREG, ESAM, ETF1, ETFBKMT, ETV6, EVL, EXOC3, EXOC7, EXOC8, EXOSC3, EXPH5, EXTL2, F2RL3, F7, FAM107B, FAM174B, FAM25C, FANCC, FANCD2OS, FANCI, FARSA, FAS, FBLIM1, FBN2, FBXL3, FBXO25, FCER2, FCGR1A, FCN1, FECH, FEN1, FERMT2, FEZ2, FGB, FGF17, FGF2, FGFR1, FGFR1OP2, FGL2, FHL3, FKBP10, FKBP1A, FLOT2, FN1, FOSL2, FOXH1, FUBP1, FUCA1, FURIN, FXR1, FZD2, FZD3, FZD5, GABRB3, GALNT3, GAPDH, GAS2L3, GBE1, GCM1, GEMIN4, GFI1, GJB1, GJB2, GJB6, GK3, GLDC, GLG1, GLIPR1, GLOD4, GLUD1, GLUL, GMNN, GNGT1, GNRHR, GOLGA4, GOLGB1, GOT1, GPC3, GPC4, GPD2, GPI, GPR162, GPR18, GPR65, GPR68, GPRC5B, GPSM1, GPX3, GRB2, GREM1, GRHL3, GSK3B, GSN, GSPT1, GSTK1, GSTO1, H2AZ1, H3-7, H3C3, H4C1, H4C11, H4C12, H4C6, HACL2, HAUS8, HBB, HBS1L, HCCS, HDAC11, HEBP2, HELZ, HERC4, HGD, HHEX, HHIP, HIGD2A, HIPK2, HK2, HK3, HLA-A, HLA-C, HLA-DQA1, HMGA2, HMGB2, HMMR, HOMER1, HOXA4, HOXA5, HOXB13, HOXC11, HP, HSD17B10, HSD17B7, HSPA14, HSPA8, HTR4, HTRA2, ICAM5, ID1, ID2, IDH1, IDH3A, IDUA, IER3IP1, IFI16, IFI35, IFIT5, IFNA10, IFNA21, IFNG, IFNGR2, IFT140, IFT38, IFT57, IGSF3, IKBIP, IKBKG, IL11, IL19, IL1A, IL1B, IL4R, IL6, IL6R, IL7R, ILDR1, INCENP, IP6K2, IQGAP2, IRF2, ISG15, ITGA1, ITGA3, ITGB4, ITIH5, ITLN1, ITM2C, ITPR2, ITSN1, JUNB, KCNAB1, KCNJ2, KCNJ5, KCNK1, KCNK7, KCNQ3, KDELR1, KHSRP, KIAA0930, KIF20A, KIF22, KIF2C, KIF9, KIFC3, KLC1, KNSTRN, KNTC1, KPNB1, KRT19, KRT7, KRT8, KYNU, L1TD1, LAIR2, LAMA2, LAMP1, LCAT, LCN2, LDHA, LEF1, LGALS8, LGALS9C, LHFPL2, LHX2, LIG1, LIG3, LILRB4, LIMS1, LMO2, LMO7, LMTK3, LPAR6, LRP1, LRP12, LRRC31, LSM1, LSP1, LUC7L3, MACO1, MAD1L1, MAFB, MAFF, MAN2A1, MAP3K12, MAP3K8, MAP4K3, MAP4K4, MAPK3, MAST4, MATN2, MBNL2, MBOAT4, MBP, MCM4, MCM8, MDFIC, MDH1, ME1, ME2, ME3, MED13, MED13L, MEF2C, MEGF6, MEIS1, MELK, MET, METTL3, MEX3C, MFGE8, MIF, MITF, MKNK2, MLH1, MMP1, MOS, MOXD1, MPO, MPP1, MPP3, MR1, MRE11, MRPL11, MRPL13, MRPL17, MRPL4, MRPL41, MSH6, MSI2, MSRB3, MYB, MYCBP2, MYL11, MYLK, MYO5B, MZB1, NAA38, NAE1, NAMPT, NAP1L3, NAPSA, NARF, NASP, NAT2, NCAPD2, NCKAP1L, NCOR2, NDC1, NDRG1, NDRG2, NDRG4, NDST1, NDUFAF4, NDUFB10, NDUFB3, NDUFB6, NDUFV2, NEGR1, NEK3, NFKBIA, NFYC, NHLH2, NICOL1, NLGN1, NMNAT2, NMRK1, NMT2, NOCT, NOP10, NOVA1, NOX1, NPNT, NPR1, NPSR1, NPTXR, NR1D1, NR1H3, NR5A2, NRARP, NRAS, NRCAM, NRTN, NSUN6, NT5E, NUDT7, OAZ1, OCA2, OCLN, OGT, OLR1, OPRM1, OR14C36, OR2M3, OR2T4, OR4D6, ORC2, OST4, OVOL2, OXCT1, OXSR1, P3H2, PA2G4, PABPN1, PADI2, PAEP, PAFAH1B1, PAICS, PAK1, PAK4, PANK4, PARD6B, PARD6G, PBX3, PBX4, PBXIP1, PCCA, PCLO, PCYT1A, PDE8A, PDGFD, PDGFRA, PDIA4, PDIA6, PDXDC1, PEX1, PFKL, PFN2, PHF6, PHLDB2, PICALM, PIEZO1, PIF1, PIGA, PIK3CG, PIMREG, PIP4K2B, PIP5K1A, PITPNM1, PKD1, PKP2, PLA2G2C, PLAG1, PLAUR, PLBD1, PLCB2, PLCB4, PLCXD1, PLEKHA8, PLEKHG4B, PLEKHM3, PLK2, PLK3, PLPP1, PMEL, PNO1, POF1B, POLE, POLE3, POLR3K, POSTN, PPARA, PPARGC1B, PPFIA4, PPIF, PPM1A, PPM1D, PPP1CC, PPP1R3A, PPP2R2A, PPP2R5A, PPP3CA, PRAG1, PRC1, PREPL, PRKCI, PRLR, PRNP, PRRT1, PSD, PSMA3, PSMB1, PSMB4, PSMC2, PSMC4, PSME4, PTEN, PTGES2, PTGS2, PTH1R, PTP4A1, PTPN21, PTPN22, PTPRE, PTPRM, PYM1, QDPR, QKI, QTRT1, RAB22A, RAB27A, RAB35, RABGAP1L, RABGGTB, RAD51, RAI14, RASGRP2, RASL12, RASSF4, RBFOX2, RBM26, RBM39, RBMX, RBPJ, RBSN, RCC1, RECK, REL, RELN, RETREG3, RFC4, RFC5, RFXANK, RGCC, RGL1, RGS16, RHBDD3, RHOBTB1, RIN3, RINL, RIOX2, RNASE2, RNASEH2A, RNF2, RNF44, RNFT2, RNH1, RNPC3, ROCK2, RPL10, RPL13A, RPL18, RPL35A, RPL37A, RPL3L, RPLP2, RPN1, RPP25, RPRM, RPS17, RPS18, RPS20, RPS21, RPS24, RPS3, RPS6KA2, RPS6KB2, RPS6KC1, RRAS, RRAS2, RRM2B, RRP1B, RRP9, RTEL1, RUNX2, RUNX3, RXFP1, RYR1, S100A8, S100A9, S1PR1, SAC3D1, SAE1, SAT1, SAV1, SCAF1, SCHIP1, SCLT1, SCML2, SDCBP, SDHB, SEC24B, SEMA5A, SEMA7A, SERPING1, SESN1, SETD7, SF1, SF3B4, SFRP2, SH2B3, SH2D1A, SH3GL1, SH3TC2, SHD, SHE, SIGMAR1, SIPA1L1, SIX1, SKP2, SLC15A4, SLC16A1, SLC16A3, SLC16A5, SLC1A5, SLC20A1, SLC22A23, SLC24A2, SLC25A41, SLC27A4, SLC29A1, SLC29A2, SLC2A1, SLC35G2, SLC38A2, SLC43A2, SLC5A11, SLC5A6, SLC5A7, SLC61A1, SLC7A10, SLCO5A1, SLK, SMAD2, SMARCA5, SMARCD3, SNRNP25, SNRPN, SOCS3, SOWAHC, SOX15, SOX2, SOX21, SOX4, SOX5, SPINDOC, SPRED1, SRSF11, ST3GAL6, STAM, STARD7, STAT3, STAT4, STAT5A, STC1, STRN3, STX17, SUSD3, SVEP1, SVIL, SYK, SYT1, SYT16, SYTL1, TAB3, TADA2A, TAF6L, TAGLN, TARDBP, TCAF2, TCEAL1, TCF7, TCF7L1, TEAD1, TENT5C, TERF2IP, TERT, TET2, TEX15, TFAP2C, TFIP11, TFPI, TFRC, TGDS, TGFB1I1, TGFBRAP1, TGOLN2, THOC2, THUMPD1, TIAM2, TIE1, TIMP1, TK2, TLN2, TLR2, TLR5, TM7SF2, TMEM106B, TMEM131L, TMEM144, TMEM259, TMEM51, TMEM97, TMT1A, TNF, TNFAIP6, TNFRSF10B, TNFSF12, TNIK, TNK2, TNS3, TOE1, TP53INP1, TPI1, TPM2, TPR, TPSB2, TRADD, TRAF5, TRAF6, TREX1, TRIB1, TRIM68, TRIP13, TRPC6, TRPV4, TSC22D1, TSC22D3, TSG101, TSNARE1, TSNAXIP1, TUBA1A, TUBB8, TULP4, TUSC2, TXNDC9, TYROBP, UBA2, UBA52, UBE2E1, UBE2S, UBE2T, UBFD1, UBR5, UBR7, UCK2, UGT1A6, UNC119, UNC5C, UNKL, UPF3B, UQCR11, USP3, USP39, USP8, VAMP1, VARS2, VAT1, VPS13A, VPS29, VTN, VWA1, WAC, WASHC4, WASHC5, WDHD1, WDR36, WDTC1, WIPF2, WSB2, WWC3, XPO1, XRCC5, YBX1, YWHAZ, ZBTB38, ZBTB40, ZBTB43, ZC2HC1A, ZC3H6, ZCCHC24, ZFTRAF1, ZMYND15, ZNF165, ZNF185, ZNF273, ZNF600, ZNF658, ZNF738, ZSWIM8, ZWILCH

Column: ADVS-8-2101458-s006.xlsx-S_Table_8_1_TCGA-Unnamed_115
Caption: Supporting Table 8.1  Click here for additional data file
Genes (992): A2M, ABCB6, ABCD2, ABI1, ACAT1, ACKR3, ACOX2, ACP2, ACSL1, ACSL4, ACSS3, ACTA2, ACTR1B, ACVR2A, ACYP1, ADAM12, ADAM20, ADAM9, ADCY3, ADCY7, ADGRG3, ADNP, ADNP2, ADORA1, ADRB1, AGO2, AGR3, AIFM1, AIM2, AK4, AKNA, ALDH3B2, ALDOA, ALG8, ANK3, ANKRD10, ANKRD26, ANKS4B, ANLN, ANO8, ANOS1, ANTXR1, ANXA2, ANXA4, ANXA7, AP1S3, APH1A, AQP3, AREG, ARF1, ARG2, ARHGAP18, ARHGAP27, ARHGDIB, ARL8A, ARMC7, ARPC1B, ARPC3, ASAP3, ASB4, ASB7, ASCL1, ASF1B, ASIC4, ATF4, ATG16L1, ATG2B, ATOX1, ATP23, ATP5PF, ATP6V0A1, ATP6V0E1, ATP6V1B2, ATP6V1D, ATP8A1, ATP8B4, ATP9A, ATXN1, B2M, B4GALNT1, BACE1, BACH1, BAX, BAZ1B, BCAP29, BCL11A, BCL2L1, BCL2L2, BCL7A, BCL9, BDH1, BGN, BICD2, BIK, BKGD, BMI1, BMP4, BMP7, BNIP3L, BRD3, BSCL2, BYSL, C17orf75, C19orf12, C1QL1, C1QL3, C1QTNF12, C1orf52, C9, CACNA1D, CALM1, CALM2, CARM1, CBL, CBLL1, CC2D1A, CCDC190, CCDC34, CCDC93, CCL2, CCL5, CCL7, CCN1, CCN2, CCNA1, CCND2, CCND3, CCNF, CCNG1, CCNG2, CCNH, CCNT1, CCR2, CD200, CD320, CD34, CD46, CD48, CD52, CD74, CD93, CD99, CDC42, CDC5L, CDC7, CDCA5, CDH6, CDIP1, CDK1, CDK13, CDK4, CDK5, CDKN1C, CDKN2C, CEACAM1, CEACAM6, CEBPD, CELA3B, CEMIP, CENPF, CENPP, CENPV, CEP350, CEP55, CERS2, CES1, CFB, CGN, CHAC1, CHAC2, CHEK1, CHL1, CHMP2B, CHN1, CHODL, CHTOP, CIDEC, CIRBP, CISD1, CITED2, CKM, CLDN5, CLEC4E, CLIP4, CLOCK, CLPS, CLTA, CLU, CMTM3, CNOT11, CNOT7, CNTROB, COA7, COG5, COL11A1, COL2A1, COL3A1, COL4A1, COMP, COQ3, COX17, COX19, COX7A1, CPNE1, CREB3L4, CREB5, CREBRF, CREG1, CRKL, CSNK2B, CSPG5, CSTF3, CTH, CTSH, CTSO, CTTN, CUL1, CXCL2, CXCL6, CXCR2, CXCR4, CYB5B, CYP24A1, CYP27A1, CYP2S1, CYP3A4, DAO, DAPK3, DAZAP2, DCN, DCPH1, DDB2, DDIT4, DDX42, DENND3, DEPP1, DESI2, DFFA, DHFR, DHX30, DHX9, DISP3, DKK1, DKK2, DLC1, DLX5, DMRTC1B, DNAJB4, DNAJB9, DNAJC12, DNAJC4, DNAJC7, DNAJC8, DNM3, DNPEP, DNTT, DSC2, DSPP, DUOXA1, DUSP6, DUT, DYNC1H1, DYRK1A, E2F7, ECM1, EED, EFEMP1, EGR1, EHD1, EIF1AX, EIF3D, EIF4EBP1, EIF4G2, EIF5A, EIF5A2, ELMO3, ELOB, ELOF1, ENDOD1, ENPEP, ENSA, EPHA4, EPHB2, EPO, EPRS1, ERLIN1, ERRFI1, ESPL1, ESRP1, EXO1, EXOSC2, F11R, F13A1, F9, FADS1, FAM13C, FAS, FBLIM1, FBLN1, FBN2, FBXL7, FBXO2, FBXO5, FCGRT, FCN1, FDX1, FEZ1, FGF19, FGF2, FGF5, FGFR3, FIGN, FLAD1, FLII, FMO5, FOSL1, FOXA1, FOXD1, FOXJ2, FOXJ3, FOXL2, FOXS1, FZD3, G3BP2, GABBR1, GABRA2, GAD1, GADD45B, GAL, GALC, GALNT16, GALNT7, GCLC, GCSH, GDF15, GDNF, GFRA1, GGT5, GINS1, GJA3, GLA, GLB1, GLMP, GLRX3, GNA11, GNB1, GNB2, GNE, GNGT2, GORASP2, GPC6, GPD1, GREB1, GSAP, GSTA2, GSTO1, GTF2A2, GTF2B, GTF2H5, GTF3A, GTSE1, GYPB, GZMB, H2AC20, H2AX, H2BC9, H4C1, H4C12, H4C4, HACD3, HBB, HBE1, HBEGF, HCK, HDAC9, HEXB, HEXIM1, HEY1, HIP1R, HIRIP3, HLA-E, HMGB1, HMGCL, HMGN3, HNRNPR, HOXD12, HSF4, HSP90B1, HSPA1A, HSPD1, HSPE1, HTR3A, HTRA3, ICE2, ICMT, IDH1, IER5L, IFI16, IFI35, IFI44, IFIT1, IFIT3, IFNB1, IGFBP2, IL12A, IL15, IL17RB, IL17RD, IL1R1, IL1RN, IL3RA, IL4, IL4I1, IL6R, IL7R, INAVA, INPP4B, INSR, IP6K1, IPPK, IQGAP2, IQSEC1, IRAG2, IRX4, ISG15, ITGA4, ITGA7, ITGB1, ITGB3BP, ITGB5, ITGB8, ITPKC, ITPR2, JUNB, KANSL1L, KAT6A, KAT7, KCNJ6, KCNK5, KCNK6, KCNN4, KCNS2, KCNS3, KCTD3, KCTD5, KDELR3, KDM4B, KHDC4, KHDRBS1, KHK, KIAA1586, KIDINS220, KIF11, KIF18A, KIF22, KIF23, KIF4A, KIF5A, KIFC1, KLF7, KLHDC9, KLHL1, KLHL13, KLHL23, KLHL36, KLK5, KMO, KMT2A, KRABD3, KRAS, KRT7, KRT80, KRT86, L1CAM, LAGE3, LAMA5, LAMP1, LANCL2, LAP3, LAPTM4B, LARGE2, LAT, LCN2, LCP1, LGALS8, LGI2, LHX9, LIN9, LMAN1, LMCD1, LMO4, LMOD1, LNPK, LOXL2, LPL, LRBA, LRP1, LRP11, LRP2, LRRC66, LRRK1, LTA, LZIC, MAGEA6, MAGOHB, MAL2, MAN2B1, MAP1A, MAP2K2, MAP3K7, MAP7, MAST4, MAT1A, MATN3, MAX, MB21D2, MBOAT1, MCM5, MCTP1, MECOM, MED12, MEGF8, METTL1, MGLL, MITF, MKX, MLEC, MLN, MLPH, MMGT1, MMP2, MOBP, MOCS2, MORC3, MPC2, MPL, MPP7, MRC1, MRPL35, MRPL41, MRPS12, MRPS31, MRPS6, MSMO1, MT1F, MT1X, MT2A, MTERF1, MTIF2, MTSS1, MTURN, MTX2, MX2, MXD1, MYBPC2, MYC, MYH1, N4BP2, NAP1L4, NAT10, NCAN, NCMAP, NDRG1, NDST3, NDUFA6, NEB, NEK2, NELFE, NET1, NEUROD2, NF1, NFATC2IP, NFE2L3, NFYA, NGF, NHERF2, NHP2, NHSL1, NIP7, NIPAL3, NOA1, NPM1, NPNT, NRG1, NRG2, NRXN3, NSD2, NUCLEOLIN, NUF2, NUP107, NUP155, NUP210, NUP43, NUP62, NUSAP1, NYAP1, ODC1, OLFML2A, OR11A1, OR2T11, OR2T12, OR2T34, OR4D11, ORMDL3, OXT, P3H2, P4HB, PAK2, PANK1, PARD6B, PARD6G, PARPBP, PCDHA2, PCLAF, PCSK1, PCSK2, PCSK6, PDCD2, PDE4B, PDE8B, PDGFB, PDIA2, PDIA4, PDS5B, PDXDC1, PEA15, PEG10, PERM1, PEX39, PFDN4, PFKP, PGK1, PGM5, PHYHD1, PICK1, PIGC, PIGN, PIK3CD, PIK3R1, PIK3R3, PIK3R5, PIN1, PIP5K1C, PKM, PKMYT1, PLAC8, PLAUR, PLCB1, PLCB3, PLCXD2, PLEK, PLEKHH3, PLEKHM1, PLS3, PMP22, PMPCA, PNOC, POLR2J2, POLRMT, POPDC3, POSTN, POU3F1, PPARA, PPARG, PPIH, PPIL1, PPL, PPM1A, PPM1F, PPM1J, PPP1CA, PPT1, PPT2, PRDM8, PRG3, PRKACB, PRKAR2B, PRKD3, PRLHR, PRNP, PRPF39, PRR15L, PRRC2C, PRX, PSEN1, PSG1, PSMB2, PSMB5, PSMB7, PSMC3, PSMC5, PSME1, PSTPIP1, PTBP3, PTGER2, PTGER4, PTGS2, PTH, PTH2R, PTHLH, PTP4A1, PTPDC1, PTPN12, PTPN6, PXYLP1, RAB3A, RAB3B, RAB3GAP1, RAB4A, RAB8A, RABGAP1L, RABGGTB, RAC1, RAD51, RAD54L, RALGPS1, RAMP2, RANGRF, RAP1A, RAP1GAP, RARRES2, RASGRP3, RBM25, RBPJ, RBPMS, RCC1, RCL1, RCSD1, RDX, RECK, RFC4, RGS1, RGS2, RHAG, RHOA, RHOBTB1, RHOBTB2, RHOBTB3, RHOQ, RIF1, RLIG1, RNASE4, RNF113A, RNF19A, RPA1, RPA2, RPA4, RPL22, RPL27A, RPL4, RPS15, RPS18, RPS2, RPS24, RPS25, RPS3A, RPS6KA4, RRAD, RRH, RRM2, RRP12, RTP4, RUNX1, RUNX1T1, S100A11, S100A3, S100A4, S100B, SAFB, SALL2, SAMD9L, SAP30BP, SAT1, SCD, SCML1, SCNN1D, SDC2, SDC4, SDF2, SEC14L1, SEC61A2, SEL1L3, SEMA3B, SERPINF1, SERPING1, SETDB1, SF3A2, SGTA, SH3GL3, SHANK2, SHARPIN, SHB, SIGLEC10, SIPA1, SKIL, SLC16A1, SLC16A7, SLC17A8, SLC18A2, SLC1A6, SLC20A1, SLC2A3, SLC39A1, SLC48A1, SLC6A13, SLC6A20, SLC7A11, SLC7A5, SLCO4A1, SLF1, SLFN11, SLIT3, SLPI, SLTM, SMAD1, SMAD5, SMARCA4, SMC4, SMOC1, SNAP25, SND1, SNRK, SNRPF, SNX22, SNX24, SOCS1, SORBS2, SORD, SORT1, SOX13, SPACA3, SPAG7, SPARCL1, SPEG, SPINT2, SPOCK1, SPOCK3, SPON2, SRI, SRP14, SRRD, SRSF1, SSR1, SSTR1, SSTR2, SSX7, ST6GALNAC3, ST6GALNAC4, ST6GALNAC6, ST8SIA1, STAR, STAT5A, STAT5B, STAU1, STK17A, STK17B, STMN1, STX10, STXBP3, SUB1, SUFU, SYBU, SYCP1, SYCP3, SYNPO2, SYT11, SYT12, SYTL1, TACC3, TAF1D, TAGLN, TALDO1, TAS1R3, TBX3, TENT2, TEX261, TFAP4, TFPI, TGFB3, TGFBI, TGS1, TIMM17A, TIMP3, TIPIN, TJP3, TLCD3A, TLCD3B, TLX1, TMCO2, TMED10, TMED8, TMED9, TMEM181, TMEM217, TMEM38B, TMEM40, TMEM45B, TMEM51, TMEM54, TMEM64, TMEM65, TMEM79, TMPO, TMSB4X, TNFAIP8, TNFRSF10A, TNFRSF12A, TNFRSF1B, TNFRSF25, TNFSF13, TNIP2, TOP3B, TOPBP1, TOR2A, TPPP3, TPR, TPRKB, TRAF6, TRDN, TRIB1, TRIM2, TRIM47, TRMT112, TRMT61A, TSFM, TSG101, TSPAN14, TSPAN7, TUBA1B, TUBB1, TUBB3, TUG1, TXNDC11, U2AF2, UBA2, UBE2C, UBE2G1, UBE2N, UBE2S, UBE3A, UGP2, UGT1A5, UGT8, USE1, USP1, USP32, USP48, USP8, VAMP3, VAMP8, VAV1, VCPIP1, VDR, VIM, VIRMA, VWC2, WDR45, WDR46, WDR75, WDR91, WFDC2, WFDC5, WIPI1, WLS, XPC, XRCC4, YPEL5, YWHAE, ZBTB20, ZBTB33, ZBTB7A, ZCCHC14, ZCCHC3, ZDHHC11, ZDHHC16, ZDHHC21, ZER1, ZFP28, ZFP90, ZIC2, ZIM2, ZMIZ1, ZNF133, ZNF148, ZNF286A, ZNF322, ZNF337, ZNF391, ZNF395, ZNF586, ZNFX1, ZXDC

Column: ADVS-8-2101458-s006.xlsx-S_Table_8_1_TCGA-Unnamed_116
Caption: Supporting Table 8.1  Click here for additional data file
Genes (982): ABAT, ABCA13, ABCC4, ABCG2, ABL1, ACAA2, ACO1, ACOX2, ACTA1, ACTN1, ADAM19, ADAMTS15, ADAMTS9, ADAMTSL5, ADCY5, ADCY9, ADCYAP1R1, ADRA2A, ADSS2, AFF4, AGAP2, AGPAT5, AGRN, AHCY, AHR, AIP, AK2, AKAP1, AKIP1, AKT2, ALDH3A1, ALDH3A2, ALDH6A1, ALOX15B, ALOX5, AMDHD2, AMZ2, ANAPC4, ANLN, ANXA11, AOX1, AP3B2, AP3S1, APAF1, APP, ARAF, ARF4, ARF5, ARG2, ARHGAP18, ARHGAP27, ARHGAP29, ARHGAP5, ARHGDIB, ARHGEF4, ARL8B, ARPC2, ARPC4, ARPP19, ASB10, ASB8, ASPH, ASPM, ASPSCR1, ASS1, ATF5, ATP1A1, ATP2A1, ATP2B1, ATP2C1, ATP5F1A, ATP5F1D, ATP5PO, ATP6V0A2, ATP6V1B2, ATP6V1E2, ATP8A2, ATRX, ATXN1, AZIN1, B2M, B3GALNT1, B4GALNT3, BAIAP2, BAX, BBLN, BCAS1, BCL11A, BCL2L1, BID, BIRC5, BLM, BMP2, BMP4, BPHL, BRDT, BRI3BP, BRIX1, BTK, BTN3A3, BTNL9, BUB1, BUB3, BUD31, C1QBP, C2orf72, C3, C4A, C5orf24, C7, CA12, CA8, CACNA1E, CACNA2D3, CACNG4, CALCOCO1, CALD1, CALM2, CALM3, CALML4, CALML6, CAPG, CARD10, CARD16, CASP8, CAT, CAVIN1, CBL, CBLB, CBX8, CC2D1A, CCDC124, CCDC85B, CCDC90B, CCL1, CCL2, CCL20, CCN2, CCNA2, CCNC, CCNE1, CCNT2, CD164, CD22, CD24, CD28, CD3D, CD44, CD47, CD58, CD59, CD82, CD93, CDC6, CDH1, CDH10, CDH17, CDK1, CDK10, CDK2, CDR2, CDR2L, CDYL, CENPA, CENPE, CENPL, CEP112, CEP70, CERS2, CERS4, CETN2, CHAF1A, CHCHD10, CHD9, CHEK1, CHGA, CHMP7, CITED2, CLDN15, CLDN3, CLPP, CLU, CNN3, CNOT2, CNOT8, COCH, COL11A1, COL1A1, COL21A1, COL4A1, COLEC11, COLGALT2, COQ5, CORO6, CP, CRACR2A, CRACR2B, CRCT1, CREBL2, CREM, CRHBP, CRKL, CRTAM, CSAD, CSNK1E, CSRNP1, CST4, CSTF2, CSTF2T, CSTF3, CTNND1, CTPS1, CTSL, CWC15, CWF19L2, CX3CL1, CXCL1, CXCL10, CXCL12, CXCL3, CXXC4, CYP2S1, CYP4B1, CYSRT1, CYTIP, DAZL, DBI, DCAF12, DCAF12L1, DCXR, DDAH1, DDT, DDX17, DDX24, DEAF1, DEGS2, DEPDC7, DEPP1, DEPTOR, DGKB, DHCR7, DHX58, DIO2, DIO3, DNAH8, DNAJC10, DNAJC3, DNAJC9, DNM1, DOCK5, DOK1, DPYSL3, DPYSL4, DRAP1, DSC1, DSTN, DUSP12, DUSP14, DUSP8, DUT, DVL3, DYNC1I1, DYNLT2B, DYRK2, E2F5, EAPP, EBI3, EBP, EDRF1, EEF2, EFNA3, EGLN3, EGR1, EHD4, ELAVL1, ELF1, ELOVL2, ELOVL6, EMC2, ENPP2, EPHX2, EPPK1, EPRS1, ERBB3, EREG, ERF, ERO1B, ESR2, EXD3, EXO1, EXT1, EYA1, EZR, F2RL1, FABP4, FADS1, FAM193A, FAM193B, FAM20A, FANCI, FAR2, FASN, FBLN1, FBLN7, FBXL7, FDFT1, FERRY3, FGB, FGF1, FGF13, FGF23, FGF7, FGF8, FGFR1, FKBP5, FLRT3, FN1, FN3K, FOSL1, FOSL2, FOXC2, FOXK1, FRS2, FTH1, FUNDC1, FYN, FYRD1, FZD1, FZD2, FZD7, FZR1, GAB1, GABRB2, GALNT12, GASK1B, GATA2, GDF3, GHITM, GID8, GK5, GLI3, GLIPR1, GLMN, GLUL, GNAI1, GNB1, GNB4, GNG11, GNG13, GNG2, GOLGA5, GOLGA8B, GPHA2, GPN3, GPR21, GPR37, GPX4, GRAMD1A, GRHL1, GRIA1, GRIK1, GRN, GSPT2, GSTM1, GSTT2, GTF2A2, GTF3A, GUCA2A, H1-0, H1-10, H2AC11, H2AJ, H2AZ2, H2BC3, H3-3B, H4C11, H4C6, HAL, HAT1, HBD, HBEGF, HCCS, HCK, HDAC4, HEATR3, HELLS, HERC6, HES1, HIBADH, HIF1A, HJURP, HLA-A, HLA-B, HLA-F, HLCS, HMGN4, HMGN5, HMOX1, HNRNPK, HOMER2, HOOK1, HOXA9, HOXB13, HOXB6, HOXC6, HS2ST1, HS6ST1, HSF2BP, HSP90AA1, HSPA1A, HSPA2, HSPB1, HSPB7, HSPG2, ID2, IDI1, IFFO2, IFI6, IFIT1, IGFBP5, IL10, IL17A, IL1R1, IL1R2, IL1RAP, IL1RN, IL3, IMMT, IMPDH2, INF2, INSL3, IRF7, ISYNA1, ITGA3, ITGA9, ITM2A, ITPR1, ITPR3, IVNS1ABP, JAK1, JCHAIN, JPT1, JUP, KAT2A, KCNE5, KCNG4, KCNIP4, KCNJ9, KCNK4, KCNS3, KEAP1, KIF11, KIF14, KIF20B, KIF2C, KIF4A, KIF5C, KIR2DL4, KIRREL3, KLC2, KLF10, KLHL24, KLK1, KNL1, KPNA2, KRT18, KRT6B, KYNU, LACTB, LAMTOR5, LAPTM4B, LAPTM5, LARP7, LATS2, LDHA, LDHB, LIG4, LITAF, LMAN1L, LNP1, LONP2, LOX, LRCH1, LRIG1, LRIG3, LRP10, LRR1, LRRFIP2, LTB, LXN, LYN, LYPLA1, LYZ, MACROH2A2, MADD, MAFG, MAGEA3, MAL2, MANF, MAOB, MAP2K2, MAP3K20, MAPK1, MARCKS, MATN4, MBD4, MBP, MCL1, MCM10, MCM3, MCM5, MCM6, MCM7, MCOLN3, MECOM, MED1, MEF2D, METRNL, MFSD6L, MICAL1, MITF, MKI67, MLLT6, MMP3, MMS22L, MNAT1, MNDA, MORN1, MRPL15, MRPL20, MRPL30, MRPS2, MS4A1, MSX1, MTERF3, MTHFD1L, MUSK, MX2, MXRA7, MYBL1, MYCBP2, MYD88, MYH11, MYO1B, MYO1C, MYOM1, N4BP2L1, NAB1, NAGLU, NAMPT, NAPRT, NAV2, NBN, NCKAP1, NCOR1, NDC80, NDE1, NDEL1, NDN, NDP, NDRG1, NDUFA10, NDUFS6, NDUFV3, NEDD8, NEO1, NEURL1B, NEUROG1, NFATC1, NFE2L3, NFKBIA, NGDN, NHERF2, NID2, NIT1, NKX6-2, NLRP1, NME2, NME4, NMI, NMT2, NNAT, NOCT, NOL3, NOP56, NOP9, NOX1, NPB, NR3C1, NR4A3, NRBP1, NRG1, NRGN, NRXN1, NTF4, NTHL1, NUDT4, NUF2, NUP133, NUP153, NUP155, NUP188, NUP58, NUP93, NUPR1, NUS1, NXF1, OASL, ODAD1, ODAM, OGFR, OGT, OPA1, OR10J5, OR14C36, OR2T10, OR52A1, OS9, OSBPL8, OXTR, P2RY1, PA2G4, PAG1, PAIP1, PARP1, PAX2, PCDH7, PCK2, PCOLCE, PCP4, PCSK6, PDCD1, PDE4B, PDE4D, PDE4DIP, PDGFRL, PDXDC1, PER3, PEX13, PEX6, PGM5, PHACTR2, PHB2, PHF10, PHKA2, PHLDA2, PHYH, PIDD1, PIGF, PIGU, PIK3R2, PIK3R3, PIM1, PIN4, PIP, PIR, PLA2G4A, PLAAT3, PLAC8, PLCG1, PLEKHA3, PLEKHA6, PLEKHF2, PLPBP, PLXDC1, PMVK, PNISR, PODXL, POGLUT1, POLH, PPIB, PPIC, PPID, PPIF, PPP1CA, PPP1CB, PPP1CC, PPP1R1B, PRDM1, PRG3, PRKAR1B, PRKCA, PRKCB, PRKCI, PRKCQ, PRORP, PRPF38B, PRSS1, PRXL2A, PSMB3, PSMB6, PSMC4, PSMC6, PSMD5, PSME2, PTBP1, PTCH1, PTGDS, PTN, PTPRG, PTTG1, PYGO2, RAB11FIP1, RAC2, RALBP1, RALGPS1, RAMP2, RANBP1, RASA3, RBBP8, RCCD1, RCL1, RDH11, REEP5, REL, REM2, REST, REXO4, RFC2, RFC5, RGCC, RGS14, RGS21, RHOA, RHOBTB2, RHOC, RIPK2, RNASE12, RNASEH1, RNF220, RNF34, RNPS1, ROCK2, RPA2, RPL37, RPL37A, RPL41, RPL9, RPS15, RPS19, RPS26, RPS3, RPS3A, RPS4X, RRS1, RTL8A, RTL8C, RUNX1T1, RWDD2B, S100A8, SACS, SAFB, SAMHD1, SARS2, SART1, SART3, SAXO6, SBNO2, SBSPON, SCAF11, SCEL, SCGB2A2, SCN10A, SCPEP1, SCUBE2, SEC14L1, SEL1L, SEL1L3, SEMA3F, SEMA5A, SENP2, SERBP1, SERINC3, SERPINB1, SERPINB5, SERPINB6, SERTAD4, SETD5, SETDB1, SETMAR, SF3B1, SFTPD, SFXN2, SGSH, SGTB, SH3BP2, SH3PXD2A, SHISA5, SHMT2, SIAH1, SIGLEC7, SKAP2, SKP2, SLBP, SLC11A2, SLC12A7, SLC17A9, SLC1A6, SLC20A2, SLC22A9, SLC24A1, SLC27A2, SLC2A3, SLC34A2, SLC35E4, SLC38A4, SLC39A2, SLC3A2, SLC7A5, SLC8B1, SLCO3A1, SLCO4A1, SMAD6, SMC1A, SMC3, SMC5, SMNDC1, SMTN, SNAI2, SNCAIP, SNRNP70, SNRPA, SNRPB, SNW1, SNX11, SORBS2, SOWAHC, SOX3, SPACA6, SPATA33, SPG21, SPINT4, SPON1, SPRR2F, SQSTM1, SRPK1, ST6GALNAC2, ST6GALNAC3, STAB1, STAG1, STAG3, STAR, STAT3, STAT5B, STAT6, STC2, STIL, STK10, STK11, STK26, STX6, SUMO1, SUPV3L1, SYNM, SYPL1, TAF13, TAF3, TBC1D17, TBCB, TCIRG1, TCL1A, TENM1, TESMIN, TFCP2, TFCP2L1, TFF3, TFPI, TGFBI, TGFBR3, TGIF1, TGM5, THBS1, THEM5, THRAP3, THUMPD1, TIMM13, TINAGL1, TIPARP, TJAP1, TK1, TLE3, TM4SF4, TMC7, TMCO6, TMEM101, TMEM109, TMEM134, TMEM200A, TMEM230, TMF1, TMPO, TMT1A, TMX1, TNFSF10, TNK2, TOMM20, TOMM5, TOP2A, TOP2B, TOPBP1, TOR1A, TP53I3, TP53INP1, TPCN1, TPD52, TPPP3, TRAF3, TRAM1, TRIB3, TRMT1, TRMT11, TRMT6, TRPM4, TRPV6, TSHZ2, TSPAN18, TSPO, TSPY1, TSPYL2, TSTD1, TTBK1, TTN, TTR, TTYH2, TUBAL3, TUBB4B, TULP3, TUSC3, UBA52, UBA7, UBE2A, UBE2D2, UBE2N, UBE3A, UBXN8, UCK2, UGT1A9, UGT2B28, UHRF1, UPB1, UPF1, UQCRC2, UROS, USP1, USP4, UTS2R, VCPKMT, VDAC2, VEGFC, VPS13B, VPS13D, VPS33B, VSIG4, VWF, WDPCP, WDR18, WNK1, WNT5A, WSCD1, WWTR1, XCL1, XPA, XPO1, XRCC5, ZCCHC4, ZDHHC14, ZEB2, ZFAND3, ZFP37, ZFP69B, ZFR, ZMPSTE24, ZMYM4, ZMYND8, ZNF185, ZNF24, ZNF43, ZNF496, ZNF646, ZNF865, ZSCAN32, ZZZ3
